Paper: PMC11402390
Source: Rummagene, which extracts columns of genes from supplementary tables. Genes are given as human symbols even where the study used another organism, and not in the table's order.

Column: ltae006.nxml-Table_3-Target
Genes (8): MRC1 CD70 CD8A PDCD1LG2 CTLA4 CD274 CD4 TIGIT
